Paper: PMC4939191
Source: Rummagene, which extracts columns of genes from supplementary tables. Genes are given as human symbols even where the study used another organism, and not in the table's order.

Column: 3179147.f1.docx-0-ABL1
Caption: The supplemental data lists the genes screened for hotspot mutations using multiplexed next generation sequencing, and the mutations that were detected in the tumor at diagnosis
Genes (10): ASXL1, ATRX, BCOR, BCORL1, BRAF, CALR, CBL, CBLB, CBLC, CDKN2A

Column: 3179147.f1.docx-0-CEBPA
Caption: The supplemental data lists the genes screened for hotspot mutations using multiplexed next generation sequencing, and the mutations that were detected in the tumor at diagnosis
Genes (9): CSF3R, CUX1, DNMT3A, EZH2, FBXW7, FLT3, GATA1, GATA2, GNAS

Column: 3179147.f1.docx-0-HRAS
Caption: The supplemental data lists the genes screened for hotspot mutations using multiplexed next generation sequencing, and the mutations that were detected in the tumor at diagnosis
Genes (10): IDH1, IDH2, IKZF1, JAK2, JAK3, KDM6A, KIT, KMT2A, KRAS, MPL

Column: 3179147.f1.docx-0-MYD88
Caption: The supplemental data lists the genes screened for hotspot mutations using multiplexed next generation sequencing, and the mutations that were detected in the tumor at diagnosis
Genes (10): NOTCH1, NPM1, NRAS, PDGFRA, PHF6, PTEN, PTPN11, RAD21, RUNX1, SETBP1

Column: 3179147.f1.docx-0-SF3B1
Caption: The supplemental data lists the genes screened for hotspot mutations using multiplexed next generation sequencing, and the mutations that were detected in the tumor at diagnosis
Genes (9): SMC1A, SMC3, SRSF2, STAG2, TET2, TP53, U2AF1, WT1, ZRSR2
